Source: Rummagene, which extracts columns of genes from supplementary tables. Genes are given as human symbols even where the study used another organism, and not in the table's order.

Genes (30): ABHD5, ACACA, ACSS2, ACTB, ADIPOQ, AKT1, AKT2, CEBPA, DGAT2, FASN, G6PD, GAPDH, GHR, IDH1, INSR, IRS1, LDHA, LIPE, PCK1, PDPK1, PLIN1, PLIN2, PNPLA2, PPARG, RPS9, RXRA, SCD, SLC2A1, SLC2A4, SREBF1
Column: pone.0159536.s001.docx-0-Gene
Caption: SCD activity in mouse [29]. The SCD gene was the most abundant gene (>76%; **S1 File**)  Table A. Features of primers used for qPCR analysis. Table B. qPCR performance.(DOCX)  Click here for additional data file

Genes (26): ACACA, ACSS2, ADIPOQ, AKT1, AKT2, CEBPA, DGAT2, FASN, G6PD, GHR, IDH1, INSR, IRS1, LDHA, LIPE, PCK1, PDPK1, PLIN1, PLIN2, PNPLA2, PPARG, RXRA, SCD, SLC2A1, SLC2A4, SREBF1
Column: pone.0159536.s001.docx-1-Gene

Paper: PMC4956307
